Paper: PMC6593258
Gene lists read by software from the paper's tables and supplementary files (Rummagene). Names were converted to human gene symbols, whatever the organism studied; row order is not kept.

Column: main.nxml--Mutation_of_interest
Genes (5): PIK3CA, KRAS, AKT1, TP53, BRAF
